Gene lists read by software from the paper's tables and supplementary files (Rummagene). Names were converted to human gene symbols, whatever the organism studied; row order is not kept.

Genes (7): MAP3K11, ME2, GLS2, GPX4, ATG5, TFRC, SLC7A11
Column: 13148_2024_Article_1809.nxml-Table_1-miRNA

Paper: PMC11724467
